Gene lists read by software from the paper's tables and supplementary files (Rummagene). Names were converted to human gene symbols, whatever the organism studied; row order is not kept.

Genes (6): IL6 IL5 IL10 IL17A IL13 IL4
Column: pntd.0003498.pdf-1-IL-2

Paper: PMC4346266
